Paper: PMC3773920
Gene lists read by software from the paper's tables and supplementary files (Rummagene). Names were converted to human gene symbols, whatever the organism studied; row order is not kept.

Column: v1.xml-Table_1-Unnamed_2
Genes (6): ST6GAL1, GRB14, HNF4A, VPS26A, AP3S2, HMG20A
